Source: Rummagene, which extracts columns of genes from supplementary tables. Genes are given as human symbols even where the study used another organism, and not in the table's order.

Genes (36): PTTG1, FOS, NR4A2, TP63, SMAD9, BRIP1, TSC22D1, ELF1, ETS2, BHLHE40, NR4A1, EGR1, EPAS1, TF, CEBPD, CDC6, SMAD4, FOXM1, AR, JUN, TOP2A, BRCA1, JUNB, ZEB1, FOSB, ATF3, MYBL2, ID2, NFIB, KLF4, EZH2, E2F5, STAT3, SNAI2, NFIA, IRF1
Column: pone.0168760.s004.docx-0-Significant_TFs_and_target_genes_in_Metastatic_state
Caption: observed involving 20 unique DETFs and 48 corresponding target genes (Fig 3) (S1 and **S2**)  TF and target gene regulatory pairs with corresponding PCC and correlation p-value for metastatic tumor.(DOCX)  Click here for additional data file

Genes (51): ITGA6, SOCS3, CCN2, NDRG2, KRT14, MEIS1, ZEB1, GBP1, ITGA5, STAT3, BHLHE40, FBXO32, MMP2, KIT, JUN, ATF3, ZFP36, GDF15, BRCA1, LDLR, CCN1, SERPINA3, PTGS2, PROS1, SELENOP, BTG2, IRF1, GADD45B, BIRC5, JUNB, IGFBP4, PTGDS, FOSB, HLA-B, SMAD4, EZH2, BRIP1, SELE, THBS1, TP63, FOXM1, CCL2, KLF4, AR, IL6ST, CEACAM1, FOS, CDK1, RGS2, EGR1, TGFBR2
Column: pone.0168760.s004.docx-0-Significant_TFs_and_target_genes_in_Metastatic_state_1

Genes (11): MYC, PGR, BCL2, HOXD10, TP63, SNAI2, TEAD1, GLI3, TF, ZEB1, EGR1
Column: pone.0168760.s003.docx-0-Significant_TFs_and_target_genes_in_Primary_state
Caption: 0.4 were observed involving 20 unique DETFs and 48 corresponding target genes (Fig 3) (**S1**)  TF and target gene regulatory pairs with corresponding PCC and correlation P-value for primary tumor.(DOCX)  Click here for additional data file

Genes (17): GLI3, DES, MYC, ATP1B1, EDNRA, GDF15, IGFBP3, TP63, FBXO32, EGR1, ACTA2, ZEB1, BCL2, ZFP36, MAOB, ITGA3, SNAI2
Column: pone.0168760.s003.docx-0-Significant_TFs_and_target_genes_in_Primary_state_1

Paper: PMC5179129
